Paper: PMC9164474
Source: Rummagene, which extracts columns of genes from supplementary tables. Genes are given as human symbols even where the study used another organism, and not in the table's order.

Column: 12964_2022_892_MOESM5_ESM.xlsx-Sheet1-Additional_file_4_Table_S4_Ranking_of_all_kinases_in_their_likelihood_of_phosphorylating_each_phosphosite_cluster
Caption: S2 to create final unique rankings of the kinases for each cluster (Additional File **4**)  Additional file 4: Table S4. Ranking of all kinases in their likelihood of phosphorylating each phosphosite cluster. The final computed output from the Bayesian analysis was represented as probability ratios of Posterior/Initial Prior where the Initial Prior is the defined a priori 1/521 chance
Genes (506): STK26 GUCY2C DAPK3 SPEG IRAK1 AKT3 TGFBR2 PRKCD ULK3 PHKG1 EIF2AK4 SLK CDK16 NUAK1 MAP3K13 CSNK1E ALPK2 MYLK4 LIMK1 SCYL3 RIOK3 EPHA8 UHMK1 SRPK2 TBCK STK33 MAPK6 MKNK1 MINK1 YES1 WEE2 MAPK4 CSNK2A2 PAK6 MAP3K5 TNK1 ACVRL1 SMG1 PDGFRA DYRK1A DAPK1 PTK2B SNRK CDC42BPB BMPR1B TEC PRKX WEE1 TRPM7 FGFR2 GUCY2F MAP3K21 FGR BMPR2 MAP3K20 NRK MAP4K1 STK35 PRP4K KIT ALPK3 FER MKNK2 MAPKAPK3 WNK4 OBSCN PRKACG ZAP70 ULK2 ABL2 EPHA3 AURKA RIPK1 CDK6 RPS6KL1 CLK4 EPHA2 PHKG2 HASPIN HIPK3 CDK11A MAP3K2 PASK CDK4 ROR1 SGK3 ABL1 ARAF SBK2 PAK2 TYRO3 LYN TGFBR1 GRK7 DYRK4 EPHA10 NTRK3 MAPK1 STK17B PRKAA1 EPHB2 DYRK1B MARK1 GRK6 TP53RK RYK DCLK2 TTBK2 MAP2K1 NEK8 MAPK10 MARK2 CDK14 LMTK2 MYO3A TTK CILK1 FLT1 CSNK2A1 EPHA7 GUCY2D POMK CSNK2A3 CDKL2 ACVR2B PLK4 CHEK2 WNK1 MAP2K6 MAPK15 BRSK2 MASTL RAF1 MLKL MAP3K10 STK3 TRIB1 CSNK1G2 MAK TRPM6 IRAK4 MOS LMTK1 ITK BLK CSK LTK NIM1K ALPK1 FRK ROCK2 CAMKK2 NEK6 STK38L MATK EPHB6 MAPKAPK2 DYRK3 DCLK1 MAP2K3 PNCK CAMK2G RIOK2 MAPK11 TLK2 LCK PSKH2 ULK1 BCKDK AKT1 TAOK3 NLK BMX TNIK PSKH1 CDK2 MAP2K4 TEK INSRR PDGFRB CDK18 CAMK1 TNNI3K TXK EGFR TSSK1B RET LATS2 ALK BMPR1A GAK TTN TRIB2 AURKC LATS1 CDK12 CSNK1A1L MAPKAPK5 MAP3K19 AURKB TRIB3 MAP3K4 NPR2 ROCK1 CDC42BPA PRKD3 PKN1 CDK3 ROR2 ERBB2 RNASEL MAPK7 ACVR1 MAP3K14 PRAG1 MAST4 DCLK3 TIE1 ULK4 PRKCH FES PRKCG STK32A AXL DDR2 STK4 IKBKE VRK1 PRKCE CDK9 GSK3A PIK3CG ERBB4 SCYL2 EPHA5 NPR1 ADCK5 TBK1 STYK1 ERN2 CDK1 PDIK1L DMPK STRADA CAMK2D RPS6KA4 RPS6KA3 FGFR3 NEK5 RIOK1 EIF2AK1 MELK CSF1R ACVR1B STK10 CAMK2B SGK2 EIF2AK3 GRK4 SRMS MTOR PINK1 CDK20 PTK6 CDC42BPG STK24 IGF1R BRSK1 PKN3 RPS6KA1 CDK11B STK32B IRAK3 NEK7 SIK3 PDPK1 PAK1 PRKCI MAPK13 CDK17 KSR1 PRKDC SCYL1 PRKG1 FLT4 PLK5 MAP4K2 HUNK HIPK2 CAMK1G OXSR1 LRRK1 GRK1 MAPK12 DSTYK ANKK1 AKT2 AAK1 KALRN PAN3 STK16 PIK3R4 MAPK14 CLK3 COQ8A MAP3K6 MERTK ADCK2 TESK1 SIK1 STK36 PIM3 PIK3CA PAK3 FGFR4 MYLK2 STK17A WNK3 MARK3 PDK1 KSR2 DAPK2 GRK5 MAP2K7 JAK3 STK40 CAMK1D CDKL1 CAMK4 MAST3 SIK2 SRPK3 RPS6KA2 CDK13 PLK2 STK32C PXK PRKACB EPHA1 TESK2 PEAK1 PTK2 PLK3 SRPK1 RPS6KB1 CDC7 CDK7 NTRK2 ADCK1 RIPK4 SYK NRBP1 PRKACA MET PDK3 ACVR2A CLK2 BUB1 IKBKB INSR NTRK1 HIPK4 LMTK3 PRKCB VRK3 EPHB3 ATR LRRK2 NEK9 NEK4 PRKG2 MAP4K5 CDK10 TRIO STK11 PKN2 NEK3 PRKD1 KDR CDKL4 MAP3K12 NEK1 EPHA4 TTBK1 RIPK2 ILK CAMK2A HCK CASK CDKL3 BTK NEK10 PTK7 RSKR FASTK PRKCZ RPS6KA5 CSNK1A1 MARK4 FGFR1 TAOK1 RPS6KB2 MST1R TAOK2 PAK5 PIM2 WNK2 PLK1 CDK5 ERN1 FYN DDR1 MAP3K11 MAP3K7 NRBP2 STK31 STRADB TEX14 EPHB1 MUSK ROS1 MAP3K8 MAPK9 CDK19 MAP4K3 MAP3K1 STK38 PRKD2 EEF2K CSNK1G3 MAPK8 EPHA6 SBK1 CIT BMP2K EIF2AK2 MYLK3 COQ8B CSNK1G1 STK39 RPS6KA6 GRK2 MAP3K9 CHEK1 CAMKK1 CDK8 GRK3 DYRK2 FLT3 TNK2 PDK2 SRC MAP4K4 VRK2 MAP3K3 MOK RIPK3 PDK4 MYLK ATM MAPK3 CHUK PKDCC TSSK2 RPS6KC1 STK25 MYO3B PBK PRKAA2 AMHR2 PIM1 TYK2 NUAK2 TLK1 PRKCQ TSSK4 NEK2 MAST1 CSNK1D CAMKV MAP2K5 CDKL5 ACVR1C JAK2 MAP2K2 EPHB4 PAK4 SGK1 IRAK2 TSSK6 GSK3B BRAF PRKCA ERBB3 BUB1B JAK1 SBK3 PKMYT1 CDK15 LIMK2 CLK1 NEK11 MAP3K15 MAST2 HIPK1 TSSK3
